Paper: PMC11456044
Source: Rummagene, which extracts columns of genes from supplementary tables. Genes are given as human symbols even where the study used another organism, and not in the table's order.

Column: 40268_2024_491_MOESM2_ESM.xlsx-table_top_correlations_trametin-Table_S3_Genes_correlating_with_trametinib_sensitivity_by_expression; 40268_2024_491_MOESM2_ESM.xlsx-table_top_correlations_trametin-Unnamed_6
Genes (221): KCTD12, SULF2, PTAFR, RHOU, TMEM150B, CD300E, KCNQ1, MARCO, FPR1, KCNE3, TNNT1, BCL2L11, TNFSF8, NPL, MS4A7, ADAM9, BSPRY, ENTPD1, RNASE6, ABI3, NRGN, SIRPD, LILRB1, IL1RN, BLVRA, ZEB1, QPRT, CD300LB, RBM47, CD101, CAMK1, MS4A6A, FCER2, TNFSF12, EPB41L3, MSR1, TIGAR, HMOX1, AIG1, ASGR1, NCF1, CYBB, FBP1, LILRB2, IRGM, C5AR2, IGSF6, FCGR2B, NOD2, HMGN5, CLEC7A, PTPRJ, RBP7, FCGR1A, SIGLEC7, FGD2, TNFSF10, LILRA1, LRRC25, CHST15, GCAT, SLC11A1, PADI2, ANXA5, CRISPLD2, ADM, NIBAN2, CATSPER1, NT5M, CXCL16, NACC2, VIPR1, FGL2, PLBD1, MAFB, CLEC4E, CAPRIN2, SLC24A4, GASK1B, FGD4, RRAS, LRRK2, TPD52, NID1, VCAN, C5AR1, ENC1, OCLN, JAML, HPSE, FCN1, PFKFB4, MPEG1, CD163, RIN2, RIN1, CALML4, CTSH, CPVL, LILRA6, LGALS3, RAB31, FLVCR2, CPM, EHD4, P2RY13, MCUB, GLT1D1, VDR, AQP9, GLCCI1, CYP1B1, KCNK6, CALHM2, EMID1, CCR1, ASGR2, OBSCN, CEBPD, SLC8A1, CD300C, RASSF4, LILRA5, RALGPS2, LILRB3, CTSL, TFEB, PDE4A, DHRS11, TLR4, LGALS2, CD14, CCR2, TNNI2, MS4A14, PDK4, GPSM1, NLRP12, GIMAP1, CD36, GIMAP8, SORT1, BAHCC1, CHST2, ACP3, FXYD6, SLC2A6, TBL1X, KCTD17, NFAM1, TLR8, NEDD9, IL13RA1, SLC26A11, SIGLEC14, CRISPLD1, CXCR2, SECTM1, ST3GAL5, CX3CR1, GGT1, HVCN1, SIGLEC9, IQSEC2, TGFBI, MFSD2A, SERPINA1, SIRPB1, LRP1, TRIM73, SLC15A3, SRGAP2B, SCIMP, MEX3B, LILRB4, CLEC4A, PLEKHG4, NLRC4, JAZF1, SLC7A7, FUCA1, ABTB3, NRXN2, MEFV, CD1D, GPR141, KIAA0513, CD86, RCBTB2, APOBEC3A, CES1, GAS2L1, ARHGEF10L, KIF1C, TNF, VNN2, ST14, SGSH, ADAP2, CAMK2D, FEZ1, MTMR11, LY96, SLC37A2, HK3, SELENOP, RHPN1, CR1, CCR5, SMCO4, POU2F2, ARAP3, GIMAP4, ARHGAP23, DST, GPBAR1, AUTS2, CD93, RCN3, VSIG4, TLR5
